Paper: PMC11688061 (part 3 of 3)
Gene lists read by software from the paper's tables and supplementary files (Rummagene). Names were converted to human gene symbols, whatever the organism studied; row order is not kept.

Column: medi-103-e40809-s001.xlsx-S6-38_common_elements_in_GeneCard-HF_GeneCard-DVT_WGCNA_and_DEGs
Genes (38): ABCC1, ALOX5, ARHGAP1, CABIN1, CD4, COPZ1, CSF3R, FANCG, FLNA, G6PD, GNB2, HCFC1, HERC1, HINT1, HMGB1, HMGN4, JAK1, LGALS3, MED12, MEN1, NSD1, NUP37, PI4KA, PIK3CD, PLCG1, PLEC, PRKACA, PRKAR1B, S100A9, SGK1, SMARCA2, SOD1, STAT3, STAT5A, STAT5B, TLE3, UBA1, XK
